Gene lists read by software from the paper's tables and supplementary files (Rummagene). Names were converted to human gene symbols, whatever the organism studied; row order is not kept.

Genes (8): GAPDH, IFI27, IFI44, IFI44L, IFIT3, ISG15, LY6E, MX1
Column: JHA2-2-700-s001.docx-0-Target_gene
Caption: for GAPDH, MXA, IFIT3, LY6E, IFI44, IFI44L, ISG15, and IFI27 are listed in Table **S1**  SUPPORTING INFORMATION  Click here for additional data file

Paper: PMC8813163
